Paper: PMC10702766
Source: Rummagene, which extracts columns of genes from supplementary tables. Genes are given as human symbols even where the study used another organism, and not in the table's order.

Column: fmolb-10-1264553.nxml--Core_circadian_rhythm_genes
Caption: core circadian rhythm genes (p < 0.05), including PER3, CLOCK, and NR1D2 (correlation >0.5) (**Table 4**)  The correlation analysis between PER2 and other core circadian rhythm genes expressionCLOCKPER3NR1D2CRY1CRY2RORAARNTLRORCNR1D1CSNK1EPER1NPAS2RORB
Genes (13): BMAL1 CLOCK CRY1 CRY2 CSNK1E NPAS2 NR1D1 NR1D2 PER1 PER3 RORA RORB RORC

Column: Table5.XLSX-Sheet2-gene_name; Table5.XLSX-Sheet2-gene_id; Table3.XLSX-Sheet2-gene_name; Table3.XLSX-Sheet2-gene_id
Caption: Click here for additional data file
Genes (20): APOC1 BOD1L1 CHCHD10 COX6C CREBBP ETFB FKBP2 GIGYF2 KANSL1L KLHL28 MAP3K2 NDUFB9 NDUFV2 PIAS1 REV1 RNF111 SDSL SLIRP TET2 UQCRQ
